Paper: PMC3594043
Source: Rummagene, which extracts columns of genes from supplementary tables. Genes are given as human symbols even where the study used another organism, and not in the table's order.

Column: nihms412253.nxml--Unnamed_0
Caption: EGFR (n=1), KRAS (n=25), BRAF (n=2), MAP2K1 (n=1), PIK3CA (n=1) and ALK rearrangements (n=3) (**Table 1**)  Distribution of mutations in immunomarker-defined subtypes of large cell carcinomaLCC-ADC† (n=62)EGFRKRASBRAFMEK1PIK3CANRASAKT1HER2ALK¥Any mutation
Genes (8): ERBB2 KRAS BRAF EGFR MAP2K1 NRAS AKT1 PIK3CA
